Gene lists read by software from the paper's tables and supplementary files (Rummagene). Names were converted to human gene symbols, whatever the organism studied; row order is not kept.

Genes (5): YTHDF1, FTO, WTAP, YTHDF2, GAPDH
Column: mmc4.pdf-0-METTL3

Paper: PMC13669593
